Source: Rummagene, which extracts columns of genes from supplementary tables. Genes are given as human symbols even where the study used another organism, and not in the table's order.

Genes (8): TPP1 MFSD8 CTSD PPT1 CLN8 CLN5 ATP13A2 CLN6
Column: main.nxml--Disease; main.nxml--Gene
Caption: absent from the other 146 whole genome sequence in our data set (Supplementary Material, **Table 1**)  Summary of canine NCL-associated disease sequence variants.aPPT1TPP1CLN5CLN6MFSD8CLN8CTSDATP13A2

Genes (18): GASK1A PLEKHD1 PTGS1 TBC1D7 MPPE1 PSTK SLC37A2 MROH2B STARD9 FOXO1 PLXNB3 WDR41 A2M DZIP1L PTPRT DNAJC5 CSTL1 AKAP13
Column: mmc2.docx-0-Gene_Name
Caption: Supplementary material

Paper: PMC6819867
